Paper: PMC3584231
Gene lists read by software from the paper's tables and supplementary files (Rummagene). Names were converted to human gene symbols, whatever the organism studied; row order is not kept.

Column: v1.xml-Table_1-Stage
Genes (5): C5, C6, C4A, C3, C2
